Paper: PMC9922463 (part 3 of 3)
Source: Rummagene, which extracts columns of genes from supplementary tables. Genes are given as human symbols even where the study used another organism, and not in the table's order.

Column: 12935_2023_2863_MOESM1_ESM.xlsx-SuppTab_19-Unnamed_7
Genes (145): ABHD6, ACAP3, ACSL3, ADAMTS4, ANKS3, ARF1, ARHGAP29, ATIC, BCL2L11, BRD2, CCDC24, CCNG2, CD74, CDCP1, CFAP298-TCP10L, CHCHD10, CHD1L, CKAP5, CLPTM1L, COMMD2, CXCL8, DCAF6, DEPP1, DISP2, DLG3, DSTYK, DTWD2, DTX3, EGR1, EIF3B, EIF3E, ELL2, ELP3, ENDOD1, ENTREP1, FBXO25, FERRY3, FFAR4, FGF1, FOXK1, GALK2, GALNT7, GCHFR, GK5, GTPBP4, GZF1, HERPUD1, HMBS, HSDL2, IFI27L1, IPCEF1, IQGAP1, KCNH2, KDSR, LAMC2, LRRC8D, LZTS3, MAGED4B, MAP3K4, MEX3C, MRPL14, MRPL24, MRTO4, MSANTD4, MT-ATP8, MT-CO1, MT-CO2, MT-CO3, MT-CYB, MT-ND1, MT-ND2, MT-ND3, MT-ND4, MT-ND4L, MT-ND5, MYL6B, NDUFB2, NEGR1, NEMP1, NOVA1, NPIPB8, OR7C1, OTULIN, OXNAD1, PCF11, PGM3, PHF19, PPM1A, PPP1R8, PROKR1, PRRC2C, PSD4, PSMA7, PSTPIP2, PURA, RBM20, RGMB, RIMBP3, RNFT2, RNPEPL1, RPL10, RRAGC, SEPHS2, SH2B1, SH3GL1, SH3GLB2, SLC10A7, SLC25A18, SLC25A33, SMAD2, SMG9, SNTG1, STAU2, STX8, TAF11, TATDN3, TCAF1, THAP2, THSD7A, TM9SF4, TMEM62, TNC, TRIB1, TRIM69, TSPAN17, TUFM, UAP1L1, UBE2J2, UBE2V2, UBE3C, UHMK1, USP22, USP25, USP38, VASH1, VPS11, XNDC1N, XPO4, YIF1A, ZFYVE27, ZNF195, ZNF207, ZNF34, ZNF35, ZNF483

Column: 12935_2023_2863_MOESM1_ESM.xlsx-SuppTab_20-Unnamed_7
Genes (414): ABCC5, ABHD6, ACSL3, ACTR3, ACYP1, ADD1, ADGRV1, ADNP2, AEBP2, AGGF1, AGPS, AHI1, AIFM2, AK4, AKAP12, AKIP1, AKR1B10, AKR1C3, AKT2, ANKRD28, AOPEP, AP3D1, AP3M1, APBA1, ARCN1, ARFGAP1, ARHGAP10, ARID1B, ARL8A, ARLN, ARMCX1, ASXL2, ATP2B4, ATP6V1H, ATP7B, BAZ2A, BCAP31, BCDIN3D, BLOC1S6, BMERB1, BMPR2, BNIP3, BORCS5, BTD, BUD23, BZW2, C11orf58, C2CD3, C6orf89, CACNA1A, CACNA1C, CACUL1, CADPS, CALM1, CALM2, CAMK2B, CASP8AP2, CCDC127, CCDC80, CCDC90B, CCSAP, CCZ1, CD274, CD74, CDCA3, CDK5RAP2, CEBPG, CEMIP2, CGGBP1, CHCHD1, CHD1L, CKAP5, CLIP4, CLK1, CLPTM1L, CNOT2, COA3, COL8A2, COLGALT1, COMMD8, COPS8, CREBZF, CREM, CRIM1, CRLF3, CSDE1, CTBP2, CTNNAL1, CTNNBL1, CUL2, DCAF12, DCAF7, DDX17, DDX18, DGKI, DHX36, DNAJC10, DPH1, DSTYK, DUSP4, DYM, DYNC1H1, DYNC1I2, EARS2, EIF2AK3, EIF3C, ELAVL1, ELF3, ENO2, ENTPD4, ENY2, EP300, EPAS1, EPG5, ERBB4, ERICH3, FAM111A, FAM161A, FAM171B, FAM8A1, FARP1, FBXL16, FBXL20, FBXL3, FBXO21, FDFT1, FDXACB1, FKTN, FOXK2, FOXO3, FRRS1L, FRS2, GABARAP, GABARAPL1, GALNT11, GDI1, GFRA1, GINM1, GLTP, GNAS, GOLGA8A, GOLM1, GORASP2, GPATCH2L, GPR161, GPR180, GPRASP1, GSKIP, GSR, GTPBP1, GVQW3, HAX1, HDAC3, HEXB, HSPA12A, HSPE1, HTRA2, IDS, IFT25, IL17RD, INSYN2B, INTS3, INTU, IPO11, IRF6, ISY1, ITGAV, ITM2C, ITPR2, ITPRID2, JRK, KIF21B, KIFAP3, KMT2D, KRIT1, LAMB1, LAMTOR4, LMBR1L, LOC102724200, LOC102724594, LPGAT1, LRCH1, LRRC41, LRRN2, LSM6, LTA4H, LTAP1, LUC7L2, LYPLA1, MANEAL, MAP2, MAPK10, MARCHF6, MAT2A, MCUR1, MED1, MFSD6, MIDN, MKRN1, MLEC, MMS19, MMUT, MOB3C, MON2, MPDZ, MPI, MPP3, MPV17L, MSI2, MTCH1, MTMR12, MTMR4, MXD4, MYL12A, MYL12B, MYO6, MYO9B, NBEA, NBEAL1, NBPF19, NBPF20, NCOR2, NDRG1, NEBL, NECAB1, NEDD4, NEDD4L, NEMF, NFYA, NME7, NOVA1, NPC2, NPEPPS, NPIPA1, NSFL1C, NSUN6, NUDCD1, NUP93, OAZ2, OCLN, OFD1, OGFRL1, OSBPL1A, OSBPL2, OSBPL8, OXNAD1, PABPN1, PANK2, PARP14, PBRM1, PDCD4, PDCD6, PDXK, PEAK1, PHACTR4, PHF1, PHF14, PHF8, PHYH, PJA1, PLCB1, PLEKHA8, PMM2, PPA2, PPARA, PPM1B, PPME1, PPP1R3D, PRPF19, PRR13, PSEN2, PTCD2, PTPRA, PTPRF, PTPRN, PUS10, RAB3IP, RABEPK, RAD18, RAD51C, RAET1E, RBSN, RELT, RGPD3, RHOA, RHOQ, RNF115, RNF121, RNF7, RPL7, RPS11, RPS14, RRM1, RSBN1, RSPH3, SAAL1, SCFD1, SEC61B, SELENOF, SEPTIN9, SERPINH1, SETD6, SF3B3, SH3BP5, SH3PXD2B, SHTN1, SIRT7, SLC25A29, SLC25A4, SLC35B4, SLC35F6, SLC36A1, SLC39A6, SLC44A4, SLC9A6, SLU7, SMARCB1, SNX2, SOD2, SOWAHC, SPDL1, SPINT2, SRCAP, SRP14, SRP54, SSH1, STIMATE, STK32A, STS, STX1A, SUMO2, SVIP, SYPL1, TAOK1, TAPBP, TAPT1, TCFL5, TDRP, TGFBR3, THOC2, TIMM23, TIPARP, TKFC, TLL2, TM9SF4, TMBIM4, TMEM106C, TMEM123, TMEM138, TMEM248, TMEM63A, TMEM67, TMEM9, TMEM9B, TMUB2, TNFAIP3, TNFRSF21, TNIK, TOMM7, TOP2B, TOR3A, TP53RK, TRIM32, TRIO, TRMO, TTC16, TTPAL, TUSC3, TXNRD1, TYW1, U2AF1, UAP1, UBB, UBE2N, UBE2R2, UBE2V2, UBR2, UHMK1, UQCC2, UQCC5, UQCR10, UQCRQ, USB1, USP38, USP46, UTP3, UTP6, VAMP2, VDAC1, VHL, VLDLR, VPS45, WAC, WDR3, WDR59, XPR1, YKT6, YTHDC1, ZBED11, ZC3H15, ZMYND8, ZNF135, ZNF207, ZNF343, ZNF500, ZNF516, ZNF598, ZNF619, ZNF674, ZNF774, ZNF83, ZNF91, ZPR1, ZYG11B

Column: 12935_2023_2863_MOESM1_ESM.xlsx-SuppTab_22-Unnamed_7
Genes (853): AASS, ABCA7, ABCC11, ABCC8, ABCC9, ACAD9, ACOT8, ACSBG1, ACSL3, ACSS1, ADAMTS12, ADAMTS6, ADGRD1, ADGRE2, ADGRV1, ADHFE1, ADSS2, AGPAT3, AJAP1, AK5, AKNA, AKR1C1, AKR1C3, ALDOA, ALG10, ALKBH3, ALMS1, AMOTL2, AMPD2, AMY2B, ANAPC1, ANP32A, ANP32B, AP1M1, AP3D1, AP3M2, APOB, APOL3, APOL4, APPL1, ARAP2, ARF1, ARFGAP1, ARHGAP10, ARHGAP27, ARHGAP42, ARHGAP44, ARHGEF12, ARHGEF4, ARMCX6, ARPP21, ARRB2, ARSG, ARSK, ASAP1, ASB2, ASCC1, ASTE1, ASXL2, ATAT1, ATP10A, ATP11A, ATP11B, ATP2B4, ATP6V0A2, ATP7B, ATP8B2, ATP9A, ATXN1L, ATXN2L, ATXN7L2, B2M, B4GALNT1, B4GALNT3, BABAM2, BANP, BAZ1A, BCAS2, BCL10, BCL11B, BCO2, BEND3, BEND4, BET1L, BFAR, BICC1, BLTP3A, BMPER, BOC, BRCA2, BRD3, BRD4, BRD9, BRWD1, BTG1, BTN3A3, C15orf61, C2CD3, C2CD4A, C4orf54, C9orf78, CACNA1A, CAMK1D, CAMK2A, CAMK4, CAMSAP1, CAMSAP2, CASP7, CASR, CATSPER2, CC2D2A, CCAR1, CCDC12, CCDC127, CCDC136, CCDC33, CCDC57, CCDC80, CCDC9B, CCNT1, CD226, CD34, CD5, CD74, CD96, CDCA3, CDH11, CDH13, CDH6, CDK11A, CDK14, CDKL5, CDPF1, CELSR3, CEMIP2, CEP164, CEP170, CEP170B, CEP250, CEP290, CEP89, CFAP91, CFAP92, CHCHD7, CHD3, CHID1, CHKB, CHN2, CHST11, CHTF8, CIB1, CLCN3, CLEC2D, CLMN, CLN8, CLNS1A, CLPTM1, CLPTM1L, CLTB, CLTCL1, CNDP2, CNNM2, CNNM4, CNPY1, CNTNAP3B, CNTROB, COG8, COL22A1, COL4A1, COL6A3, COL8A2, COMMD2, COPS5, COPZ2, COX19, COX7A2L, CPAP, CPSF1, CPXM2, CR1, CRACR2A, CRAMP1, CRB1, CREG2, CRIM1, CSMD1, CSMD2, CSMD3, CSNK1E, CTBP1, CTHRC1, CYB5R5, CYP27A1, DAP3, DAZAP1, DCAF4L1, DCAF5, DCP1B, DCT, DCTN5, DDB2, DDX11, DDX24, DDX51, DDX55, DEF8, DEGS2, DENND3, DEPDC5, DGKK, DHRS2, DHTKD1, DHX30, DHX38, DIABLO, DISC1, DISP1, DISP2, DLAT, DLGAP1, DLGAP2, DMAC2L, DMXL1, DNAH3, DNAJC16, DNAJC5, DNALI1, DNHD1, DOCK10, DOCK2, DOCK7, DPAGT1, DPH1, DPH7, DPP6, DPY19L3, DRC11, DRG2, DUSP19, DVL2, DYRK1A, EBAG9, ECHS1, EFCAB14, EHD3, EHMT2, EIF2AK4, EIF2D, EIF4E, EIF4E2, EIF4G1, EIF4G3, EIF5A, EIF5A2, ELAC2, ELL2, ELN, ELOB, EMC7, ENDOD1, ENTPD4, ENTPD5, ENTREP1, EOLA1, EPAS1, EPDR1, EPHB2, EPS8, ESD, ESR1, ETFDH, ETS2, EVL, EXOC3, EYA3, EYA4, EZH2, FAM131A, FAM161A, FAM216A, FAM219B, FAM53C, FAT2, FAT4, FBLN7, FBXL5, FBXO21, FBXO31, FBXO7, FBXW10B, FEM1C, FEZ1, FFAR4, FGD2, FGF13, FHIP1B, FKBP10, FLNA, FLNB, FLRT2, FMNL3, FOSL2, FOXK1, FOXK2, FOXRED1, FREM2, FRMD6, FRMPD2, FSTL4, GABRA4, GANC, GARIN1A, GATAD2A, GBP1, GCFC2, GET1, GK5, GLI2, GLYCTK, GOLGA3, GOLGA6L4, GOLGA6L9, GORASP1, GOSR2, GOT2, GPATCH11, GPN3, GPR85, GRIK3, GRM4, GSK3A, GSTZ1, GTPBP1, GUCD1, GUK1, GZF1, HDAC11, HDAC3, HDLBP, HGF, HIF1AN, HINT3, HLA-DPA1, HLCS, HLX, HM13, HMCN1, HOMER1, HSPA1B, HSPA4, HTR4, HTT, IBA57, ICA1L, ID2, IER5, IFRD1, IFT122, IFT140, IFT70A, IGDCC3, IGF2R, IGSF9B, ILDR2, ILK, INF2, INHBE, INPP5D, INTS9, IPCEF1, IPPK, IQGAP1, IQSEC2, IRF5, ITGA5, ITK, JAZF1, JDP2, JPH2, JPT1, JPT2, KATNAL1, KCNA2, KCNAB2, KCNB1, KCND2, KCNJ2, KCNJ6, KCNK12, KCNN4, KDM5C, KIAA0753, KIAA0930, KIF26B, KIF6, KLC1, KLHDC4, KLHL20, KLHL29, KLHL3, KLHL8, KMT2D, KSR1, L3MBTL4, LAMA4, LAPTM4B, LARS2, LDB3, LDLRAD4, LGALS9, LHX4, LIMD1, LIMS1, LINS1, LIPA, LMBR1L, LOC102724594, LONP1, LRPPRC, LRRC7, LRRC8C, LZTR1, LZTS1, MAD2L2, MAN2C1, MAP3K1, MAP6, MAPK14, MAPK7, MAPKAPK2, MAPKBP1, MAPRE1, MARCHF6, MARF1, MARS2, MATCAP1, MCAM, MDC1, MDGA2, MEGF9, MEI4, METAP2, MFN2, MGAT4C, MGLL, MGST2, MICAL2, MIMS2, MINPP1, MKI67, MLYCD, MMACHC, MOGS, MON2, MOXD1, MPEG1, MROH1, MRPL13, MRPL14, MRPL15, MRPL57, MRPS11, MRPS18B, MRTO4, MSRB3, MSS51, MTCH2, MTHFR, MTMR12, MTX1, MUC12, MUC16, MUSK, MYLK, MYO18B, MYO19, MYO1D, NAA10, NABP1, NADSYN1, NAGA, NBPF20, NCKAP1L, NDFIP2, NDUFAF7, NECAP1, NECTIN1, NET1, NEXMIF, NFATC4, NKD1, NKPD1, NOL9, NOMO3, NOP56, NPAS3, NPEPL1, NPIPB3, NPIPB4, NPM1, NR4A3, NRP2, NRXN1, NSA2, NSFL1C, NT5DC3, NTM, NUDC, NUP214, NUS1, OAZ2, OGFOD3, OPHN1, OPRM1, ORC6, OSBPL1A, OTULIN, P2RX4, P4HB, PABPC1L, PAM16, PARD3B, PARN, PARP9, PAX5, PCDH11X, PCDH7, PCDHAC1, PCNA, PCSK1, PDLIM7, PDPR, PER1, PET117, PGR, PHF14, PHF3, PIGN, PIK3C2B, PIK3CD, PIP5K1A, PKHD1, PKM, PLAUR, PLEKHA8, PLGLB2, PLIN2, PLPP5, PMFBP1, PODXL, POLD3, POLE, POMGNT1, POMT1, POTEF, POTEI, PPFIA4, PPIB, PPIP5K1, PPM1H, PPM1L, PPOX, PPP1R2, PPP2R2D, PPP2R3A, PPRC1, PRKACA, PRKCQ, PRKN, PRLR, PRPF3, PRPF38B, PRPS1, PRRT2, PSMC1, PSTPIP2, PTCH1, PTGES2, PTPN21, PTPN23, PTPRO, PXDN, QTRT2, RAB5B, RABL6, RAG1, RANBP17, RAPGEF3, RARS2, RASA4, RASGRP3, RBL2, RBM18, RBM7, RBPMS, RCC1, RELN, RET, RFC5, RFWD3, RGMB, RGP1, RGS17, RGS22, RGS4, RIT1, RMI1, RNF214, ROBO2, ROCK1, RPF2, RPL18A, RPL6, RPS20, RRP12, RSL1D1, RSU1, RTL5, RTN1, RUBCNL, RWDD2B, SAMD4A, SAP18, SARM1, SART3, SAXO1, SC5D, SCAMP4, SCIN, SCML4, SCN1A, SCN7A, SCYL1, SEC11C, SEMA3A, SEMA3C, SEMA4A, SEPHS2, SERPING1, SETBP1, SF3A1, SFI1, SFXN5, SH3BP2, SHC3, SHOC2, SIAH3, SIM2, SIN3B, SIVA1, SKIC3, SLC10A7, SLC16A14, SLC1A5, SLC24A4, SLC25A18, SLC25A29, SLC25A36, SLC25A48, SLC27A1, SLC30A10, SLC33A1, SLC35D4, SLC37A1, SLC44A4, SLC4A4, SLC6A1, SLC6A17, SLC6A5, SLC7A2, SLFN13, SLITRK5, SMARCB1, SNCA, SNX18, SNX21, SNX22, SNX29, SORCS1, SOWAHC, SPA17, SPG7, SPOP, SPRY3, SPRY4, SPTBN2, SPX, SRA1, SRBD1, SRC, SRGAP2, SRGAP3, SRGN, SRRD, ST14, STAT3, STAT5A, STK10, STK38, STN1, STOML1, STPG1, STX3, STXBP2, STXBP5L, SULF1, SULT1B1, SWAP70, SYNE3, SYNPO2, SYP, SYT15B, SYT17, SYT2, SYT9, TACC3, TADA2A, TAFA2, TAGLN, TAPBP, TARBP2, TBC1D16, TBC1D22A, TBCEL, TC2N, TCEAL4, TECR, TECTA, TENM1, TEP1, TFAP4, TGFBR2, TGFBRAP1, TGIF1, TGS1, THAP11, THBS1, TIAM1, TIPARP, TLE5, TLL2, TLN1, TMC2, TMEM106B, TMEM117, TMEM120A, TMEM138, TMEM144, TMEM154, TMEM164, TMEM181, TMEM184A, TMEM214, TMEM35A, TMEM61, TMEM62, TMEM63A, TMPRSS2, TMTC4, TNFSF10, TNIK, TNIP1, TNR, TOR1AIP2, TP53AIP1, TP53BP2, TPH2, TRAF4, TRAPPC2, TREM1, TRIAP1, TRIB3, TRIM27, TRIM29, TRIM3, TRIM35, TRIM66, TRIM73, TRIP11, TRMO, TRMT1L, TRPS1, TSC1, TSC2, TSPAN11, TSPAN17, TTC16, TTC38, TTC39A, TUBA1C, UACA, UBASH3B, UBC, UBE2Q1, UBIAD1, UBR4, UCK2, UMPS, UPK3BL1, USP10, USP25, UTP23, VILL, VIPR2, VMP1, VPS37B, VSIG10, WDR13, WDR3, WDR36, WDR59, WFDC1, WNT4, WNT5A, WSCD2, WWC2, XPNPEP3, XPO5, XTBD1, XYLT1, YARS1, YKT6, ZACN, ZBED11, ZBTB16, ZBTB34, ZBTB40, ZDHHC14, ZFTRAF1, ZFYVE19, ZHX3, ZKSCAN2, ZNF19, ZNF208, ZNF250, ZNF322, ZNF335, ZNF34, ZNF419, ZNF439, ZNF44, ZNF483, ZNF490, ZNF519, ZNF548, ZNF549, ZNF585A, ZNF597, ZNF598, ZNF649, ZNF778, ZSCAN12, ZSCAN32

Column: 12935_2023_2863_MOESM1_ESM.xlsx-SuppTab_23-Unnamed_7
Genes (571): ABCA10, ABCC11, ABTB1, ACAA2, ACACB, ACOT13, ACSBG1, ACSL3, ACTN2, ADAM32, ADAT2, ADGRD1, ADGRE2, ADGRV1, ADH1B, ADNP2, AGBL1, ALG10, ANGPTL2, ANK2, ANKRD33B, ANKRD52, ANXA2, APBB1, APOB, APOL1, ARAP2, ARFGAP1, ARHGAP18, ARHGAP27, ARHGAP42, ARPC5, ASS1, ASXL3, ATF1, ATP10A, ATP1B3, ATP2B2, ATP5F1C, ATP8B4, ATP9A, ATPSCKMT, B2M, BACH2, BARD1, BCAT2, BCL11B, BCL2, BCL2L2-PABPN1, BEND4, BKGD, BNC2, BOC, BRD2, C14orf119, C1QB, C2CD2L, C2CD3, C3, C3AR1, CACNA1C, CALM1, CALM2, CAMK4, CAMSAP2, CAP1, CAPG, CAPN3, CAPS2, CASC3, CASP8AP2, CASR, CCDC144A, CCDC150, CCDC30, CCDC57, CCDC69, CCDC86, CCL4, CD151, CD164, CD274, CD34, CD5, CD86, CD96, CDC42, CDH11, CDH7, CDK10, CEP250, CETN2, CFAP92, CHRNA7, CHST14, CHST6, CIC, CIITA, CLEC2D, CLIC1, CNTN2, CNTNAP3B, CNTNAP5, CNTROB, COIL, COL12A1, COL8A2, COPRS, CP, CPVL, CRACR2A, CRAMP1, CRELD1, CRTAP, CSK, CSMD1, CSMD2, CSMD3, CSNK1E, CTSC, CTSZ, CUL5, DALRD3, DAPK2, DCAF4L1, DCTN3, DDA1, DDR2, DDX3X, DDX46, DDX47, DDX55, DENND3, DENR, DEPDC5, DGKI, DHX29, DISP2, DLGAP2, DNAAF11, DNAH3, DRAM1, DRC9, DROSHA, DSE, DUSP4, E2F6, ECHDC2, EEF1G, EGR2, EIF2B1, EIF4G2, ELL2, ELN, EML6, ENTPD1, EOLA1, EPAS1, EPC1, EPHB2, ERAP2, ERG28, ERI1, ESAM, ESR1, ESR2, EZH2, FAM131A, FAM13A, FAM153A, FAM161A, FAM204A, FAT2, FAT4, FBN2, FBXL20, FBXW10B, FCGR2A, FGD2, FGD3, FGF1, FKBP9, FLI1, FLNB, FLRT2, FMN1, FOSB, FOXK2, FOXP1, FREM2, FRMPD2, FSTL4, FUCA1, FUT9, GABRB2, GARIN1A, GCNT2, GCOM1, GDPD1, GET3, GGH, GK5, GLP1R, GLRX, GLUL, GM2A, GNAQ, GOLGA7, GOLGA8A, GPATCH11, GPNMB, GPR174, GPR180, GRAMD4, GRIK2, GSK3A, GSPT1, GTF2H1, HAVCR2, HCN1, HDGFL3, HENMT1, HERC2, HFE, HHIP, HIF1A, HINT1, HLCS, HLX, HMCN1, HMGCR, HNRNPA3, HR, HS6ST3, HSD17B12, HSPBAP1, IGF1, IGHMBP2, IKZF2, IL4R, IL7R, ILDR2, INHBA, INHBE, INPP5D, IPPK, IRAK2, IRF4, ISY1, ITPRID1, JAK1, JCAD, JPH2, KBTBD8, KCND1, KCNK12, KCTD16, KDM5C, KIF26B, KIF5C, KIRREL1, KLC4, KLHDC4, KMT2E, LAP3, LARS2, LAT, LCP1, LDB3, LDLR, LDLRAD4, LGALS3, LPAR1, LRIG3, LRP8, LRRC8C, LRRK2, LSS, LZTS1, MAP4K4, MAPKAPK5, MAPT, MARCHF1, MAST4, MBIP, MDGA2, MEI4, MEX3A, MFAP3, MGRN1, MGST3, MKI67, MLH1, MOXD1, MRPS21, MRPS6, MRRF, MS4A4A, MST1, MTCH1, MTIF2, MTPN, MUC5AC, MUSK, MVP, MYO19, NAB1, NALCN, NAMPT, NBPF14, NCAPD3, NCKAP1L, NDUFA9, NECTIN1, NELFA, NELL1, NEMF, NFIX, NKD1, NKPD1, NME2, NMT2, NOMO3, NOP2, NOTCH2, NPAP1, NPC1, NPC2, NPEPL1, NR1H3, NRIP1, NSA2, NT5C1A, NUDT16L1, NUTM2B, OBSCN, OGDH, OPRM1, OR2L2, OTULIN, OXA1L, PAPPA2, PAX5, PCDH11X, PCNX1, PCSK1, PEAK1, PER1, PEX19, PHF21A, PHTF1, PIK3IP1, PKHD1, PLCB1, PLD1, PLEKHA8, PLEKHG5, PLIN2, PMFBP1, PMS1, POLR1H, PPIL1, PPIP5K1, PPP1R12A, PPP1R13B, PRDM10, PRDM15, PRDX3, PRKCB, PRKCQ, PRPF39, PSD4, PSMA2, PSMD1, PTCD3, PTGS1, PTK7, PTPN12, PTPN9, PTPRB, PTPRD, PTPRO, PYCR2, PYGO2, QTRT2, RAB7B, RAB8B, RABL2A, RAD18, RANBP17, RASGRF1, RASSF2, RCC1, RELN, RET, RGMA, RGMB, RHBDF2, RHOQ, RNF139, RNF149, RNF212, RNPEP, RPA1, RPL30, RPL38, RPN2, RPS9, RRM2, RSAD1, RUBCNL, RYR2, S100A4, SAFB, SALL1, SAMD3, SARM1, SCIN, SCN8A, SCPEP1, SDK1, SEC14L5, SEC31B, SEMA3C, SEMA3D, SEMA4D, SEPTIN8, SERPINE1, SETD7, SFI1, SGSM2, SH3TC2, SHC3, SHE, SIPA1L2, SKIC2, SKIL, SLC10A7, SLC25A18, SLC2A1, SLC2A3, SLC35E2B, SLC39A13, SLC7A2, SLIT2, SLITRK5, SMARCA1, SMARCB1, SMCR8, SMS, SMYD2, SNPH, SNX15, SNX16, SNX22, SORL1, SOWAHC, SPG21, SPG7, SPP1, SRGAP2, SSBP1, SSR1, ST18, STAG3, STAT3, STC1, STEAP4, STON1, STXBP5, SUGT1, SUMO2, SUZ12, SVEP1, SYNE3, SYNPO2, SYPL1, SYT15B, SYT16, SZT2, TAC4, TAGLN, TAL1, TAPBP, TBC1D1, TBC1D16, TCAIM, TCOF1, TEX15, TF, TFAP4, TFEC, TGM2, THADA, THSD7A, THUMPD1, TIMM21, TLL2, TM9SF4, TMEM123, TMEM138, TMEM184A, TMEM63A, TMEM70, TMEM74, TMX2, TNC, TNFSF14, TNR, TOP1MT, TP53AIP1, TPH2, TPRG1L, TREM1, TRERF1, TRIM21, TRIM45, TRIM56, TRIM66, TSC22D3, TTC13, TTC16, TTF2, TTI2, TTYH3, TXNRD1, UBE2D1, UBE2J2, UBE2QL1, UBE2W, UBL5, UGCG, UPB1, USH2A, VAPA, VASP, VILL, VIPR2, VPS37B, VPS50, VRK3, WDFY1, WDR3, WNT4, WNT5A, WTAP, XPO5, XRCC5, YBX1, YKT6, ZBED1, ZBTB22, ZBTB8B, ZFAND6, ZFP91, ZFYVE19, ZKSCAN8, ZNF160, ZNF235, ZNF264, ZNF385D, ZNF397, ZNF419, ZNF432, ZNF496, ZNF513, ZNF519, ZNF598, ZNF646, ZNF786, ZSCAN12

Column: 12935_2023_2863_MOESM1_ESM.xlsx-SuppTab_24-Unnamed_7
Genes (1077): ABCA3, ABCA6, ABCA7, ABCA8, ABCB7, ABCB8, ABCC8, ABHD6, ABTB1, ACACB, ACAD11, ACADSB, ACADVL, ACBD7, ACCS, ACOT8, ACSBG1, ACSS1, ACVR1B, ACYP2, ADAM17, ADAMTS12, ADAT1, ADCY1, ADCYAP1R1, ADGRD1, ADGRF5, ADGRV1, ADH1B, AFF3, AFG2A, AGBL4, AGO1, AGPAT3, AGPAT4, AGPS, AHCY, AHSA1, AK5, AK9, AKAP13, AKAP7, AKIRIN1, AKNA, AKT2, AKT3, ALDH6A1, ALG10, ALG11, ALMS1, AMBRA1, AMER1, AMY2B, ANAPC1, ANKS1B, ANKS6, ANXA6, AP3D1, AP3M2, AP5B1, APLF, ARFGAP1, ARHGAP10, ARHGAP19, ARHGAP28, ARHGAP42, ARHGAP44, ARHGDIA, ARHGEF10, ARHGEF17, ARHGEF2, ARHGEF3, ARHGEF4, ARPIN, ARSB, ASRGL1, ASTN2, ASXL2, ASXL3, ATOH8, ATP10A, ATP5IF1, ATP5MF, ATP6V0B, ATP6V0E1, ATP6V1C2, ATP8B4, ATPAF1, ATPAF2, ATXN2L, B3GNT5, B3GNT7, B9D1, BACE1, BACH2, BANP, BCAS3, BCAT2, BCL11B, BCL2, BCOR, BECN1, BEST1, BLNK, BLTP3B, BLVRA, BMAL2, BMP7, BMPR2, BOC, BOD1L1, BPGM, BRCA2, BRD10, BRD3, BRD7, BRD8, BRD9, BRPF3, BTBD1, BTBD7, C10orf90, C11orf87, C1orf56, C2CD2, C2CD2L, C2CD3, C2orf15, C4orf50, C5AR1, CACNA1C, CALML4, CAMK2A, CAMK2N1, CAPN7, CAPS2, CASR, CBR1, CC2D1A, CC2D1B, CCDC102B, CCDC120, CCDC127, CCDC136, CCDC144A, CCDC25, CCDC32, CCDC7, CCDC81, CCDC88A, CCNA1, CCNJ, CCS, CCSER1, CCSER2, CD226, CD34, CD36, CD5, CD74, CDC25A, CDC42SE1, CDC42SE2, CDCA3, CDH11, CDH6, CDK10, CDK11A, CDK4, CDK5R1, CDKL5, CDON, CDPF1, CDYL2, CELSR1, CELSR3, CEMIP, CEMIP2, CENPT, CEP89, CFAP298-TCP10L, CFAP44, CFAP92, CHAT, CHD6, CHLSN, CHRM3, CHRM5, CHRNB2, CIB1, CKAP5, CKMT1B, CLASRP, CLIC6, CLPTM1L, CLTCL1, CNNM2, CNNM4, CNST, CNTNAP3B, COG4, COIL, COL4A1, COL4A2, COL7A1, COL8A2, COLGALT1, COPE, COX17, COX6B1, CPEB3, CPM, CPSF1, CRABP2, CRACR2A, CRAMP1, CRB1, CRBN, CRIPT, CRYZL1, CSMD1, CSRNP3, CSTF1, CTDSPL, CTDSPL2, CTSD, CUX1, CYB5R1, CYB5R4, CYFIP2, CYP27A1, CYP2R1, CYREN, DARS1, DAXX, DCAF4L1, DCP2, DCT, DDI2, DDX51, DDX55, DENND2D, DHTKD1, DIS3L2, DISC1, DLEC1, DLGAP1, DLGAP2, DMAC2L, DMD, DMTF1, DNAH3, DNAJB1, DNAJC11, DNAJC24, DNAJC7, DNASE1, DNM1L, DNM2, DOC2A, DOCK7, DOCK8, DOLK, DPH1, DPH6, DPP6, DPYSL5, DRC11, DRC4, DRG2, DUSP10, DUSP16, DUX4, EBF2, EBPL, EEF2K, EFNA1, EGLN3, EIF2AK1, EIF3C, ELMOD3, ELP4, EMC7, ENOX1, ENOX2, EOLA1, EP400, EPB41L3, EPDR1, EPHB2, EPHB6, EPN1, ERCC4, ERICH3, ESRP1, ESRRG, EXD2, EXOC7, EYA3, EZH2, F2R, FAH, FAM107B, FAM135B, FAM153A, FAM156A, FAM161A, FANCM, FAT4, FCRL5, FDPS, FGD2, FGD4, FGF1, FGF7, FHOD3, FICD, FIP1L1, FKTN, FLI1, FLNA, FLNB, FLVCR1, FLYWCH1, FMN1, FMNL3, FN1, FOSB, FOXK2, FOXO3, FOXP2, FREM2, FRMD4A, FRMD6, FRMPD2, FSTL4, FYRD1, GABRA2, GABRA4, GABRB2, GABRR2, GAL3ST3, GALNT7, GAR1, GBA2, GCK, GCN1, GCNT2, GCOM1, GDI2, GEMIN2, GEN1, GFAP, GFM1, GFOD1, GFRA2, GHSR, GK5, GLI2, GLYCTK, GMPPA, GNB3, GNB4, GNB5, GOLGA6L4, GOLGA8A, GPATCH11, GPHN, GPR137C, GPR155, GPRASP1, GRAMD1B, GREM1, GRIA4, GRID1, GRIK3, GRIN2B, GSTM2, GSTP1, GTF2H1, GTF2IRD2B, GUK1, HAGH, HCN1, HDAC11, HDLBP, HEATR5A, HECW2, HEG1, HFE, HIF1AN, HIGD2A, HIVEP3, HLA-DPA1, HLX, HMCN1, HOOK1, HPS1, HSD17B10, HSD17B4, HSPA12A, HSPB8, HYCC2, IBA57, ICAM1, IFT122, IFT140, IFT172, IFT43, IFT52, IFT70A, IGDCC3, IGFBP2, IGSF10, IKZF1, IKZF2, IL7R, ILK, IMP4, INHBA, INO80D, INO80E, INPP5K, INSYN2B, INTS10, INTS15, INTS4, IPCEF1, IPPK, IQSEC2, IRAK1, IRF9, ITGA9, JAZF1, JMJD7-PLA2G4B, JPH2, JRK, KANK4, KAT5, KATNAL1, KBTBD2, KCNA2, KCNAB2, KCNC4, KCND2, KCNH5, KCNK12, KCNMA1, KCNMB3, KCNQ5, KEAP1, KIAA0825, KIAA2013, KIF21B, KIF26B, KIF27, KIRREL1, KLHDC4, KLHL20, KLHL23, KLHL3, KLHL41, KRT10, KSR1, KSR2, KY, KYNU, LAMA4, LARS1, LCMT1, LDB3, LDLR, LDLRAD4, LENG8, LETM1, LETMD1, LGALS8, LGI2, LIG3, LIMK1, LIN52, LMAN1, LMBR1, LMCD1, LOC102724594, LOC105379199, LONP1, LPCAT3, LRCH2, LRCH4, LRIG3, LRRC27, LRRC7, LRRTM2, MAB21L3, MAD2L1BP, MAF, MAGED4, MAGEF1, MAML1, MAN1A1, MAN2C1, MAP3K21, MAPK1, MAPK7, MAPKAPK2, MAPKBP1, MARF1, MASP1, MAST2, MBD5, MBNL3, MBOAT7, MCM9, MCOLN2, MCRS1, MDGA1, MDM4, MED15, MED29, METTL13, MFAP3, MFAP3L, MFF, MFSD2A, MGAT5, MGLL, MIA3, MICAL2, MICAL3, MIF, MIGA1, MKI67, MLX, MMD2, MMP19, MOAP1, MON2, MORC2, MORN1, MPEG1, MPG, MPP1, MPV17, MRE11, MROH1, MRPL13, MRPL24, MRPL28, MRPL43, MRPL47, MRPS10, MRPS11, MRRF, MSR1, MSS51, MT-ND6, MTMR3, MTMR7, MTSS1, MUC12, MUC3A, MYH11, MYH15, MYL12A, MYLK, MYO18A, MYO19, MYO5A, N4BP2L1, NAA10, NAALADL2, NABP2, NACA, NAE1, NAGA, NALCN, NASP, NAT14, NAT16, NBEAL1, NBPF1, NBPF14, NBPF19, NCALD, NCOR2, NDUFA1, NDUFA8, NDUFAF3, NDUFS4, NECTIN1, NEDD4L, NEGR1, NEK9, NELFE, NEMP2, NET1, NFATC2IP, NFATC4, NHERF1, NHSL1, NINL, NLN, NLRP1, NMNAT1, NNAT, NOLC1, NPAS3, NPC2, NPEPL1, NPHP4, NPIPB5, NPM3, NSG2, NSUN3, NSUN4, NSUN6, NT5C1A, NUAK1, NUDT16, NUP210, NUTM2E, OBSL1, OGDH, OGG1, OPRM1, OPTN, OR2L2, OSBPL1A, OSBPL2, OSBPL6, OTOG, OTUD7A, OTULIN, OVGP1, OXCT1, P2RX3, PABPC1L, PABPN1, PAFAH1B3, PAIP2B, PAK5, PAPPA2, PAQR3, PAQR8, PARD3B, PAX5, PCARE, PCBD2, PCDHB13, PCSK2, PCYOX1L, PDCD2, PDE1B, PDE3B, PDZD2, PEAK1, PFKFB2, PFKP, PHF7, PHKA2, PHLPP2, PIGP, PIK3C2A, PIK3C2B, PIK3IP1, PITHD1, PKP4, PLD1, PLEKHG2, PLEKHM1, PLGLB2, PLIN2, PLIN3, PLOD1, PMAIP1, PMPCA, PNP, POFUT2, POLD2, POLD3, POLG, POLM, POLR2J3, POLR2M, POLR3B, POLR3D, POTEI, POU1F1, PPARA, PPCS, PPIA, PPIL2, PPIP5K1, PPM1A, PPM1K, PPP1R3E, PPP1R7, PPP2CA, PRAF2, PRDM11, PRDM15, PRKCB, PRKN, PRLR, PRPF6, PRRC2A, PRRT2, PSMA2, PSMA6, PSMB4, PSME3, PTCD3, PTGR3, PTPMT1, PTPN23, PTPRH, PTPRJ, PTPRN, PXDN, PXMP4, PYCR2, RAB10, RAB36, RAB5B, RABGGTB, RABIF, RABL6, RAD18, RAG1, RALGAPA1, RANBP3, RAPGEF3, RARS1, RASA2, RASA4, RBFA, RBM18, RBM45, RDH10, REL, RETREG2, RFC5, RFT1, RFWD3, RGMB, RGP1, RGS4, RHBDF2, RING1, RLF, RMND5B, RNASEH1, RNF114, RNF139, RNF169, ROBO1, RPH3A, RPL23A, RPL6, RPS19, RPS6KC1, RPTOR, RRM2, RRM2B, RSU1, RTTN, RYBP, RYR2, S1PR3, SAMM50, SAP30L, SATB2, SCAMP2, SCAMP4, SCD5, SCFD2, SCIN, SCLY, SCMH1, SCML4, SCN11A, SCN1A, SCYL1, SDR39U1, SEC61A1, SEC61A2, SEMA3C, SEMA4B, SEPTIN4, SERPINE2, SERPING1, SETBP1, SETD6, SETDB1, SF3A1, SFXN3, SGPL1, SGSH, SH3GLB2, SH3RF1, SHQ1, SHTN1, SIDT2, SIN3B, SIPA1L2, SIRT3, SLC10A7, SLC11A2, SLC12A1, SLC16A14, SLC1A2, SLC1A3, SLC25A26, SLC25A29, SLC25A33, SLC25A4, SLC25A40, SLC31A2, SLC35B4, SLC37A2, SLC38A10, SLC39A9, SLC41A3, SLC6A6, SLC7A2, SLC7A8, SLC8A1, SLC8B1, SLC9A6, SLF1, SMAD1, SMAP2, SMARCB1, SMARCC2, SMARCD3, SMDT1, SMO, SNAPIN, SNF8, SNRPA1, SNX19, SNX2, SNX21, SNX3, SNX6, SORCS1, SORT1, SOWAHC, SOX6, SPARCL1, SPCS3, SPG11, SPIN3, SPOP, SPRY1, SPRY3, SPTSSA, SPX, SRC, SRCAP, SRCIN1, SRGN, SRPRB, SSH2, SSR4, SSTR2, SSX2IP, ST13, ST8SIA5, STAU2, STEAP4, STK16, STK39, STMN3, STOML1, STON1, STON2, STX3, STX4, STXBP2, SUCLG1, SULT1B1, SUZ12, SV2B, SV2C, SVEP1, SVOP, SYMPK, SYNE1, SYNE2, SYNPO2, SYP, SYT15B, SYTL2, SZT2, TACC3, TAF1, TAF10, TAF1A, TAFA2, TAL1, TAPBP, TARBP2, TATDN3, TBC1D13, TBCD, TCF25, TCHP, TCOF1, TCP11L2, TDP1, TECTA, TENT4B, TEX15, TF, TFAP4, TGIF2, THADA, THRAP3, THUMPD2, TIAM1, TLCD3A, TLE1, TLE3, TLE5, TM9SF4, TMBIM4, TMEM101, TMEM106A, TMEM108, TMEM140, TMEM200C, TMEM218, TMEM250, TMEM266, TMEM63A, TMEM65, TMEM67, TMPPE, TNC, TNFAIP3, TNS1, TOLLIP, TOM1, TOMM22, TOR1A, TP53AIP1, TPH2, TRANK1, TRIM28, TRIM29, TRIM41, TRIM45, TRIP4, TRIT1, TRMT2B, TRMT9B, TRMU, TRPC5, TRPM3, TSC2, TSN, TSPAN11, TSPAN17, TSR1, TTC16, TTLL3, TXLNA, TXLNG, U2AF1, UBE2L3, UBE2M, UBR7, UBXN8, UCK2, UIMC1, UMPS, UNKL, UPF3A, USH2A, USP22, USP28, USP37, USP40, UVRAG, VCF1, VILL, VIPR1, VIRMA, VMA12, VPS16, VPS37B, VPS39, VPS45, VPS50, VPS52, VRK1, VRK3, WAPL, WASHC2A, WDR45B, WDR59, WFDC1, WNT4, WWOX, XAB2, XKR7, XPO4, XTBD1, XYLB, YPEL5, YTHDC2, YTHDF1, YTHDF3, ZACN, ZBTB16, ZBTB24, ZBTB8B, ZC2HC1C, ZC3H10, ZC3H12C, ZC3HAV1, ZCCHC9, ZDHHC14, ZDHHC4, ZDHHC9, ZEB2, ZFP3, ZFYVE1, ZFYVE9, ZKSCAN1, ZKSCAN7, ZNF142, ZNF175, ZNF19, ZNF2, ZNF23, ZNF230, ZNF235, ZNF335, ZNF382, ZNF410, ZNF419, ZNF420, ZNF44, ZNF444, ZNF45, ZNF490, ZNF500, ZNF506, ZNF510, ZNF519, ZNF528, ZNF571, ZNF592, ZNF598, ZNF599, ZNF646, ZNF658, ZNF700, ZNF747, ZNF778, ZNF780A, ZNF786, ZNF800, ZNF81, ZNF880, ZNF891, ZNHIT3, ZNRF3, ZSCAN12, ZSCAN25, ZSCAN30, ZSCAN32, ZXDA, ZXDC

Column: 12935_2023_2863_MOESM1_ESM.xlsx-SuppTab_31-Unnamed_9
Genes (11): CABP1, CCNT2, EIF2S1, FBXL12, GREB1, GRIK5, INPP4A, MAL2, PPIAL4D, SCN8A, SEMA3A

Column: 12935_2023_Article_2863.nxml--Gene_symbol
Caption: differential expression results from both groups. Six genes were found to be overlapping (Table **2**)  Six differentially expressed genes overlapping between SSA/DA comparison and GH/NF comparison groupsCD164L2CFAP157CPNE5FBLN5NCANPCDHA1
Genes (6): CD164L2, CFAP157, CPNE5, FBLN5, NCAN, PCDHA1
